Paper: PMC3196688
Gene lists read by software from the paper's tables and supplementary files (Rummagene). Names were converted to human gene symbols, whatever the organism studied; row order is not kept.

Column: 1755-8794-4-71-S3.DOC-0-inflammation_AT_up
Caption: down- regulated in both tissues for each GO category are given in Additional file **3**  Additional file 3Gene count analysis for the identified GO categories. Table S1. Gene count analysis for the identified GO categories in the significant adipose tissue transcriptome. The significantly upregulated (up) and downregulated (down) genes in adipose tissue (AT), (n = 7) within the defined GO categories (inflammation, development, signaling, metal ion homeostasis, secretion, angiogenesis, and extracellular region. Table S2. Gene count analysis for the identified GO categories in the significant liver tissue transcriptome. The significantly upregulated (up) and downregulated (down) genes in liver tissue (LT), (n = 5) within the defined GO categories (inflammation, development, signaling, angiogenesis, amino acid metabolism, and inflammation/binding)  Click here for file
Genes (159): ADGRG2 OR4Q3 IL11 CDKN1A METRNL MMP12 RIPK2 CXCL10 ENTPD7 ICAM1 TNFAIP2 EBI3 IL24 CCR7 SLC7A5 TNFRSF1B CCL4L2 IL33 ZP3 POU2F2 CCL5 GBP1 TBX3 TGFA TNFRSF6B NOD2 LIF GPR84 SAA1 LAMC2 IL15RA CXCL1 TNFAIP6 CD55 C8A NRCAM S100A8 IER3 IL4I1 H2BC11 CCL2 CHST2 CHGA CD38 TNFSF15 DNAJC3 ATP2A2 SERPINB4 PLA2G4A CXCL5 HBEGF SRGN LILRA3 LIPG INSIG2 ORM1 GBP5 DNER MAFF HSD11B1 LRRN3 CD274 CXCL11 TGM2 ANGPTL4 KREMEN1 SOCS1 IL7R OSMR BMP2 CXCL2 LAMB3 NDP ZIC2 SLC1A2 CCL8 NRG1 NAMPT SERPINB2 CSF3 PLAUR MMP1 ANPEP ACSL4 PARM1 FGF2 ITGB8 CCN4 PDCD1LG2 ADORA2A NGF CCL20 PTX3 CSF2 OSM MAP2K3 WNT2 PLA1A EREG IRAK2 IDO1 POU3F1 SLCO4A1 INHBA HPSE NRP2 FCRLA ABL1 PTGS2 H2BC12 SLC2A6 SLAMF1 IL2RA MTF1 CLDN14 AQP9 SELE GZMB IL1A TDO2 CX3CL1 PAG1 IL10 SLC7A2 CCL3 CXCL6 IL1RN CD44 MMP3 LTB SYN1 IL1B EDN1 DNAJB5 TNIP1 IL23A P2RY6 SERPINA1 CLCF1 LRIG1 CCN1 ITGA2 CD82 NR3C1 NLRP3 MUCL1 CXCL8 GCH1 MPZL1 SERPINE1 CD48 SLAMF7 WNT5A S100A9 RAC2 IL19 SLC7A11 MMP8 TNC

Column: 1755-8794-4-71-S3.DOC-0-development_AT_up
Genes (133): CLCN1 SLAMF1 NDP ATXN7 CHGA FCRLA BMP2 CD44 CD38 CA2 EVA1A CSF3 HBEGF SOCS3 BCL2A1 SYN1 C8A CSF2 IL1A EDN1 SERPINE1 EBI3 RHCG MAFF PLAUR SLC1A2 ATP2A2 SERPINB2 WNT2 NGF PTX3 PIM2 CRADD IL2RA FGF2 AQP9 IL10 MMP1 CXCL10 EREG POU2F2 CCN1 NOD2 TRAF3IP2 LAMB3 RTTN MSX2 LAMC2 ABL1 RIPK2 SOCS1 CHST2 CD274 RAC2 GZMB NR3C1 IL11 SLC22A4 CXCL1 IER3 CX3CL1 NR4A3 TGFA OSM TRAF1 TBX3 CXCL5 TGM2 MAP2K3 ZNF281 HCK TNC CD55 NLRP3 CASP5 ITGA2 SRGN IL15RA CDKN1A SGMS1 LIF ARID5A ADORA2A PTGS2 NRG1 SLAMF7 NAMPT TNFRSF1B MMP3 TNFAIP2 OR4Q3 NRP2 OSMR WNT5A MCL1 CXCL8 IL23A IL19 INHBA PRRX1 CLDN14 SAA1 TNFSF15 CCL4L2 ITGB8 IL1B LCE3D POU3F1 SOX11 CCN4 IL7R GCH1 CLCF1 NRCAM RFX3 TDO2 SERPINA1 TNFRSF6B HSD11B1 ANPEP TGIF1 IL24 MMP8 PDE4D ANGPTL4 CASP4 PAG1 ZIC2 RGS3 CCL2 PHLDA1 RGS16 DNER

Column: 1755-8794-4-71-S3.DOC-0-signaling_AT_up
Genes (120): WNT2 IL1B ANPEP IL7R SLC1A2 CA8 CASP4 RIPK2 CCL8 ZP3 ICAM1 HCK CD38 SERPINB4 CXCL11 ZNF281 SP6 POU2F2 PTGS2 TNC SLAMF7 CCL5 NR4A3 GZMB ITGB8 SRGN IRAK2 CCL20 FCAMR CCN1 IL1A RGS16 PLK3 NR3C1 NRP2 MSX2 OSMR SOX11 LILRA3 CCR7 BCL2A1 MAFF PLAUR TGFA TNFRSF1B LTB IL2RA CHGA PTX3 KREMEN1 HBEGF RGS3 FOXD1 ADGRG2 MTF1 GNA15 SERPINA1 IRF6 SAA1 SGMS1 CCL3 IL15RA TNFAIP6 MRGPRX3 RHCG PRDM8 PDE4D PAG1 MPZL1 SLC22A4 TRAF3IP2 PDE4B WNT5A IER3 EBI3 SRC PTGES ITGA2 OR4Q3 RFX3 AQP9 PDCD1LG2 PRRX1 C8A TRAF1 CD274 IL1RN SLAMF1 GPR84 CCL2 CXCL6 ADORA2A INHBA NRCAM NGF CD44 CD55 S100A9 CXCL2 TNFRSF6B TNIP1 CASP5 DIO2 MAPKAPK2 PILRA ARID5A DNER PITPNC1 NDP FCRLA SERPINB2 TGIF1 CYP27B1 ATF3 CCL4L2 NLRP3 P2RY6 SERPINE1 ELL2 PTPN2

Column: 1755-8794-4-71-S3.DOC-0-metal_ion_homeostasis_AT_up
Genes (45): IL2RA CCN4 SLC22A4 TNFRSF1B CYP27B1 CD55 CDKN1A TGM2 CA8 SGMS1 IL1B RHCG P2RY6 PTGS2 CCL2 SERPINE1 CCR7 GCH1 NRP2 ADORA2A ATP2A2 CCN1 GNA15 EDN1 SOCS3 IL1A PLAUR SOCS1 INHBA AQP9 IL11 OSM NRG1 MCL1 POU3F1 CCL5 SERPINA1 CHGA ITGA2 CXCL8 SAA1 MAPKAPK2 CCL3 DGKG WNT2

Column: 1755-8794-4-71-S3.DOC-0-secreion_AT_up
Genes (13): SRGN INHBA OSM NGF NLRP3 EDN1 IL11 SOCS1 SYN1 LIF SAA1 TBX3 NOD2

Column: 1755-8794-4-71-S3.DOC-0-angiogenesis_AT_up
Genes (28): NRP2 ANGPTL4 FCRLA CCL2 CCN1 TNFAIP2 CXCL8 ANPEP PRRX1 WNT2 ZNF281 ZIC2 MCL1 WNT5A NR4A3 ITGA2 TGM2 MSX2 EREG NDP SERPINE1 BMP2 EDN1 LIF FGF2 TGFA TBX3 IL1B

Column: 1755-8794-4-71-S3.DOC-0-extracellular_region_AT_down
Genes (154): TCN2 COL8A1 HAMP MMRN1 LY86 AIF1 C1QA SCARB1 IFI30 TFF3 TSPAN7 GPER1 EPHX2 CA11 TMT1B GSTA4 PTPRF LST1 COL4A5 SULF2 RNF125 CLEC14A KAZALD1 C1QTNF5 F8 ADRA1B RNASE1 CYYR1 PCDH7 FBLN1 TLR7 ARHGDIB GPR146 KCNA4 OLFML1 ACP5 ST3GAL5 SEMA5A BCHE TINAGL1 PCDH18 PDGFRL EMCN MNDA CMKLR2 TNFSF13B HLA-DMA KCNA5 SLCO2B1 LYZ PCDH17 MSR1 LYVE1 GAL3ST4 EFEMP1 TBXAS1 CPA4 GALNT15 INHBB CD36 MAOA SCARA3 EPHB6 CCN5 HCAR1 FCN1 CD109 HLA-DMB FAIM2 FBN1 RNASET2 KCNJ8 ANXA4 GLT8D2 DKK1 SGCD FPR3 EPHA3 LRRC17 COX4I2 DLC1 ASIC1 PAMR1 CPVL NOS3 FANCM COL1A1 CCL21 CDON MAN1C1 ANG LRRN2 PLXDC2 LIPA DNASE1L1 F13A1 MFNG FGL2 SELENOP GPR34 MRGPRF DNASE2 ADAMTSL3 IGFL2 BLNK OLFML3 IL11RA LOXL4 LGMN AOX1 AQP1 SLIT3 EMID1 THSD1 CA4 PDGFD FBLN5 CD302 GNG7 GM2A CCL15 TREM2 MMP28 SFRP2 WNT4 RNF112 STAB1 GNGT2 GPX3 PTP4A3 NDRG4 TMT1A PPARG FOLR2 HTRA1 PDE6B GPM6A ISLR RELN JADE1 ASTN2 TLR5 LIPE PLPP1 FUCA1 FCN3 GAS6 CD248 CTSB FABP4 A2M MEST GHR PLVAP

Column: 1755-8794-4-71-S3.DOC-1-inflammation_LT_up
Genes (97): TAP1 GABBR1 SERPINB2 TLR2 KRAS IL1A SYN1 SPHK1 BPGM TNFAIP2 CXCL8 PSMB10 CYP1B1 CXCL9 PML LAP3 B4GALT1 GZMA JAK1 IFITM1 LYN NRP2 CCL5 CD44 TNFAIP6 PSMB9 CXCL6 PI3 TFPI2 CCL7 CTSS CTHRC1 MMP7 GAD1 TPBG IL1RN NLRC5 MMP3 AQP9 CXCL1 RNF19B GBP5 LAMB3 TNFRSF1B JAK2 JAG1 SERPINB4 NFKB1 SNCAIP EBI3 GZMB IRAK2 ADAM17 ZP3 BTN3A3 AVIL MPZL1 DUOX2 FSTL3 CCL2 ADA TAPBP TAP2 MMP12 STAT1 MAP3K8 CCL3L3 STS CXCL10 CD40 MARCKS CXCL11 IL7R S100A9 IL1B CD47 SLPI TNC CXCL3 SPX FGF2 ICAM1 NRCAM BID CSF1 LCN2 IL32 PDZK1IP1 TNIP1 CXCL5 PSMA6 HLA-F PTGS2 CCL20 CCL3 MUCL1 GBP4

Column: 1755-8794-4-71-S3.DOC-1-development_LT_up
Genes (87): JAK2 CCL2 CXCL5 IL1B TUBD1 FSTL3 TRIB2 MMP7 AVIL B4GALT1 RARRES1 CD47 GZMB NAV1 TNFAIP2 TNC LYN GZMA SPHK1 SERPINB4 BTG3 WTAP DRAM1 TNFAIP3 NRCAM TLR2 BCL2L11 TNFAIP8 JAG1 NFKB1 TNFRSF1B MXD1 PRRX1 FGF2 PHC1 CCL5 PIM1 SLC9B2 TRAF3IP2 CDC25B EBI3 LAMB3 SMTN ABTB2 TFPI2 CXCL1 CCL7 IL7R IFITM1 CXCL8 ICAM1 CCL3L3 CSF1 CXCL10 BCL2A1 EHF RND1 NCOA7 CD44 PTGS2 GSDME CYP1B1 CYLD STAT1 GABBR1 SYN1 TNIP1 OPTN SNCAIP BPGM CCL3 PML STS IL1A MMP3 AQP9 DUOX2 ITGB8 HSD11B1 IRAK2 NRP2 SERPINB2 GAD1 SP100 CD40 KRAS BID

Column: 1755-8794-4-71-S3.DOC-1-signaling_LT_up
Genes (32): CCL5 IL1B TRAF3IP2 CCL20 GZMB TNFRSF1B SERPINB2 TNIP1 IL1A S100A9 TNC IRAK2 CXCL6 NRCAM AQP9 PRRX1 TNFAIP6 CXCL11 IL1RN EBI3 MPZL1 SERPINB4 ICAM1 BCL2A1 ZP3 NRP2 PTGS2 CD44 CCL2 CCL3 ITGB8 IL7R

Column: 1755-8794-4-71-S3.DOC-1-angiogenesis_LT_up
Genes (17): ABTB2 IL1B TNFAIP2 PML CXCL8 SPHK1 NRCAM EHF KRAS CCL2 NRP2 CD44 FGF2 JAG1 GSDME B4GALT1 CSF1

Column: 1755-8794-4-71-S3.DOC-1-amino_acid_metabolism_LT_down
Genes (30): SLC7A9 ACOX2 DDAH1 SLC27A5 HIBCH ITIH2 GOT1 PSAT1 LYVE1 PFKFB1 THNSL1 GCAT ATP2B2 FTCD GBA3 PRODH2 ACY1 GCSH GAMT HSD17B6 HAL PAH DNASE1L3 CPS1 ANGPTL3 MAT1A CES2 SHMT1 TPD52L1 AGMAT

Column: 1755-8794-4-71-S3.DOC-1-inflammation_binding_LT_down
Genes (36): KNG1 RBP1 RELN CLEC4M ACOX2 POSTN SERPIND1 ANGPTL3 PAH PNPO FCN3 RETSAT ASGR1 MRC1 GPNMB FCN2 GCDH HABP2 THNSL1 F8 GOT1 CCL15 LYVE1 HRG GCSH ALB CLDN7 MBL2 SHMT1 FTCD CLEC4G STAB1 PSAT1 ICAM2 GCAT CDH1

Column: 1755-8794-4-71.nxml--GENE
Caption: proteins in the adipose tissue culture media (secretome). In the CILAIR experiment we identified 19**2**  Significantly changed secreted proteins in adipose tissue culture media and the corresponding identified genes in adipose tissue and liver tissue upon LPS-treatmentLIFCX3CL1TNFSERPINB2IL6PTX3MMP1TNFAIP6SERPINE1CCL2CD44IGFBP4AEBP1CST3VCANCOL6A1TGFBILGMNGSNCTSBLYZA2M
Genes (60): EREG FGF2 FSTL3 SELENOM CX3CL1 CCL2 SRGN SLPI IER5 CXCL10 CXCL8 IL19 MMP8 CCL20 GZMA CCL5 CXCL5 CXCL1 SELE TNF MMP3 IL1RN CXCL6 CXCL2 MMP7 NRP2 ANGPTL4 PTX3 NDP CXCL11 PTGS2 CXCL9 CPD MMP12 PDZK1IP1 SDC4 BMP2 SAA1 LCE3D CSF2 SERPINB2 CXCL3 MMP1 GFPT2 CCL3L1 IL6 CSF1 IL1A CTSS MUCL1 IL4I1 IL32 IL1B ORM1 INSIG2 IFITM1 C8A GZMB DUOX2 CCL3

Column: 1755-8794-4-71.nxml--SYMBOL
Genes (22): CST3 CTSB TNFAIP6 VCAN PTX3 LYZ CX3CL1 TNF IGFBP4 MMP1 GSN CCL2 CD44 A2M IL6 COL6A1 SERPINB2 LIF SERPINE1 LGMN TGFBI AEBP1
